Paper: PMC10703617
Gene lists read by software from the paper's tables and supplementary files (Rummagene). Names were converted to human gene symbols, whatever the organism studied; row order is not kept.

Column: mmc7.docx-0-Gene
Caption: Supplementary data 7
Genes (268): CCPG1, CCDC18, MAG, LUZP2, CAMK1, XRCC2, ANXA3, TROAP, ASF1B, GINS4, CDC25C, BOP1, KNL1, CFAP206, SYT14, ILK, NCAPG, CDC45, HMMR, RUMY4, RPS27L, ESPL1, WDR76, BRI3BP, EVA1C, MYL11, SYT10, CLSPN, NWD1, CELF5, NMRK2, TAF2, SMIM32, CLXN, DDIAS, RUMY2, CERS6, HPSE2, CCSAP, NXN, CPNE6, ERCC6L, FAM178B, FOXA3, MCM6, HEATR1, F3, RACGAP1, CENPF, SEMG2, ERLN, RAD54B, ZNF669, GPR137C, CDCA5, TRIP6, POPDC2, SACK1D, MYBL2, MYH6, MAB21L1, PLK1, KIF20A, ACP7, CDKN3, PTTG1, CTSO, GINS1, AURKA, FZD6, TPX2, CDC20, CENPU, ASPM, RAD51, LIPH, MYO18B, DLGAP5, MKI67, MYL2, MYL1, E2F3, DEPDC1B, MT1A, CDC7, YWHAZ, WDR3, GAL3ST3, NUF2, KPNA2, SERPINB6, KIFC1, DEUP1, SORBS2, HJURP, SCML2, KIF23, PLCH1, KIF18B, PBK, NCAPH, KDM2B, ORC6, RGS9BP, CCBE1, CKM, CHAF1B, PRR11, VSTM2A, TXNDC15, MCM10, HNF1B, KGD4, DLEC1, OIP5, KIF14, E2F8, PROK1, OTULIN, CST3, MYL3, KIF15, SLC7A11, UTP23, NUSAP1, SGO1, ANLN, DNMT1, NR4A1, MEX3A, GRHL2, GPSM2, RNF34, NRAP, PEBP4, ATAD2, CENPM, SLC7A4, DNMT3B, DYRK2, GALR1, PNCK, UHMK1, SMPX, RUMY1, RHBDF2, KIF4A, SLC5A8, SQLE, ANKRD1, TRDN, CLCA2, EGR4, ZBTB4, CENPL, EXO1, MTBP, NSD2, RBFOX1, SPATA18, AQP5, AUNIP, RASD1, AQP10, DMBT1, RRM2, RELT, ARC, NEIL3, LMNB2, CIP2A, AURKB, ROPN1, MED11, MPL, CDCA8, SLC2A4, TRIP13, MMP11, LGALS7, CHRM1, ARL6IP1, SMOX, NEK2, EDN3, TTC39B, CENPA, TNMD, GAS2L3, MELK, BUB1B, ACTA1, LRRTM3, SRPK1, AGO2, IQGAP3, SPC24, RNF180, MTFR2, TACC3, WDHD1, CACNG1, FEV, KIF18A, ADRA1D, GREB1L, CEP55, CMA1, GTSE1, SIX6, EIF4EBP3, CYP4F2, CKS2, TCF19, INCENP, BPIFB1, SCGB3A1, TCP11, BUB1, IL17B, ESCO2, CENPI, GPR162, DIXDC1, LMNB1, PSRC1, SYTL3, SLC25A42, ZNF695, CCNE1, TOP2A, NHERF2, SPAG5, UHRF1, SLC2A12, GALNT9, PRAME, CFAP221, ISM2, KRT81, SLC18A2, KIF2C, URB2, CRIP3, GABARAP, GABRA1, CKAP2L, DTL, CENPE, CDKN2C, CLCA4, DRD5, CNMD, HIF3A, GJC3, SMTN, SLC51B, PKMYT1, TTF2, NUP210, CCNF, CCNE2, SHCBP1, ORC1, LIN9, ARHGDIG, NDST4, CDCA2

Column: mmc8.docx-0-Gene
Caption: Supplementary data 8
Genes (13): RNF34, DNMT1, RELT, PTTG1, GINS4, NSD2, ZNF695, TPX2, CDC25C, OIP5, DNMT3B, CCNE1, KIF2C

Column: mmc5.docx-0-Gene
Caption: Supplementary data 5
Genes (8): KIF20A, PLK1, NUSAP1, TPX2, TOP2A, ESPL1, KIF4A, GTSE1

Column: mmc9.docx-0-KIF2C
Caption: Supplementary data 9
Genes (12): DNMT3B, CCNE1, OIP5, CDC25C, RELT, ZNF695, DNMT1, RNF34, GINS4, TPX2, NSD2, PTTG1

Column: mmc3.docx-0-Gene
Caption: Supplementary data 3
Genes (14): ZNF695, RELT, TPX2, OIP5, CCNE1, DNMT3B, GINS4, NSD2, DNMT1, IQGAP3, CDC25C, RNF34, PTTG1, KIF2C

Column: mmc4.docx-0-Gene
Caption: Supplementary data 4
Genes (139): HMMR, GINS4, RUMY4, E2F8, FOXM1, DDIAS, KIF15, HELLS, CDCA2, DIAPH3, SKA3, FANCA, ZWINT, RACGAP1, PARPBP, CENPK, LMNB1, CDC45, SKA1, CENPA, CDC20, EZH2, NCAPH, CDKN3, POLQ, RAD54L, KIF23, MTFR2, NSD2, ESPL1, PRC1, TICRR, CLSPN, RAD51AP1, OIP5, DEPDC1B, PBK, KIF4A, RRM2, STMN1, DLGAP5, CCNA2, CCDC18, ESCO2, SPAG5, KIF14, DTL, MND1, BIRC5, EME1, APOBEC3B, RUMY2, CEP55, KNTC1, ARHGAP11A, EXO1, SPDL1, PCLAF, CDC25C, KIF18A, TK1, UBE2T, GINS1, NUSAP1, ORC6, AURKA, CCNB1, WDR62, CKAP2L, NCAPG, TOP2A, TRIP13, MELK, PIMREG, MCM10, TROAP, RAD51, TYMS, CDCA8, TACC3, NEK2, AURKB, UBE2C, CENPU, PKMYT1, E2F7, MKI67, CCNE2, GTSE1, ZNF367, HJURP, MYBL2, E2F1, FANCI, KIF2C, HASPIN, SPC25, KNL1, PTTG1, KIF11, BUB1, IQGAP3, FAM111B, SGO1, XRCC2, SPC24, BLM, SMC4, CDT1, CDC6, E2F2, PLK1, CDCA3, BUB1B, UHRF1, CENPE, TPX2, NEIL3, CENPI, CENPF, KIF20A, CDK1, ASPM, SHCBP1, ASF1B, NUF2, PLK4, SGO2, KIF18B, TTK, KIFC1, ERCC6L, CIT, NCAPG2, CCNB2, ANLN, ORC1, CDCA5, RUMY1
